Paper: PMC6449959
Gene lists read by software from the paper's tables and supplementary files (Rummagene). Names were converted to human gene symbols, whatever the organism studied; row order is not kept.

Column: 13148_2019_Article_652.nxml--Unnamed_0
Caption: were compiled from 8 studies with publicly available results [49–56]. As shown in Table **2**  Genes showing concomitant evidence for differential DNA methylation and gene expression in blood from SSc patientsGeneCpGNaïve T cells [17, 23]RPS6KA1IFI44LRSAD2LPIN1LPPRPL37HMGCRTNXBcg02673305KCNQ1CD248CACNA2D4TNFRSF1AWDFY2ITPK1CRIP2CYFIP1SQRDLTLE3cg12349571ALOX15STAT3CBX4PTPRSTYROBPRASGRP4RIN2PRIC285CERK
Genes (27): KCNQ1, HMGCR, CRIP2, CERK, LPP, LPIN1, CD248, RPS6KA1, TYROBP, CYFIP1, SQOR, STAT3, RASGRP4, ITPK1, RPL37, IFI44L, TNXB, HELZ2, CBX4, PTPRS, TLE3, TNFRSF1A, RIN2, ALOX15, CACNA2D4, RSAD2, WDFY2
